Paper: PMC2760872
Gene lists read by software from the paper's tables and supplementary files (Rummagene). Names were converted to human gene symbols, whatever the organism studied; row order is not kept.

Column: gb-2008-9-10-r145-S1.xls-Matrix_A-EnsEMBL_ID
Caption: additional data are available with the online version of this paper. Additional data file **1**  Additional data file 1Candidate genes from the EDF pipeline (matrices A and B)  Click here for file
Genes (447): AANAT, ABHD17C, ABHD5, ABLIM3, ACOT13, ACTG2, ACTN4, ADAM23, ADAMTS19, AFG2A, AHR, AIMP1, ALDH1A3, ALKBH5, ANAPC2, ANGPT1, ANKRD17, ANKRD26, AP1S2, AP5M1, APBA2, ARHGAP18, ARHGEF5, ARMCX3, ARMCX6, ASB16, ASIC1, ATG9A, ATP5MC3, ATP6V0B, ATP6V1G3, AUH, B3GALT2, B3GAT2, B4GALT7, BAIAP2L2, BBX, BCHE, BICRA, BLK, BOD1, BRF2, BSCL2, C15orf61, C20orf96, C22orf23, C2CD2L, C6, C7orf57, CA8, CACNB1, CACNG7, CALCA, CALU, CAMK4, CATSPERB, CCDC102A, CCN1, CCNB1IP1, CCR1, CD58, CDC42, CDCA3, CDCP1, CDH12, CDH7, CDK4, CDKN1B, CELA1, CENPI, CERS3, CHD2, CHD7, CHRNA6, CIPC, CLASP2, CLMN, CMTM8, CNMD, CNTN3, COA4, COL17A1, COPS5, CPLX4, CPNE6, CPT2, CREBRF, CRYBA2, CRYGB, CSMD1, CSMD3, CSRNP3, CTNNA1, CTNNAL1, CTR9, CTSB, CTSK, CTTNBP2NL, CUZD1, CYB5R4, D2HGDH, DCAF7, DDC, DDHD1, DDR2, DDT, DDX4, DENND2B, DGKE, DIDO1, DKK1, DLD, DLG4, DMAP1, DNAJC1, DPYSL2, DRD1, DSE, DSTYK, DTL, DUOX1, E2F1, EDNRB, EIF3I, EIF4A3, EIF4G3, EIF5B, ELAVL4, ELF1, ELMO1, EMC8, ENO2, EPS15L1, ERBB4, ERLEC1, F7, FAM110B, FAM13C, FAM149A, FAS, FBXL14, FBXO22, FGF12, FGF14, FH, FHL2, FIMP1, FLVCR1, FLVCR2, FOXG1, FOXO4, FOXP3, FRY, FZD7, GAB2, GABRG2, GALE, GCG, GCNT2, GDNF, GHITM, GHSR, GIMAP5, GMPPB, GNA15, GNB5, GPD1, GPR153, GPR63, GPR65, GRB10, GREM2, GTPBP4, GZMK, GZMM, HBEGF, HEXIM2, HGD, HIRA, HMMR, HS1BP3, HSD17B1, HYKK, IFT81, IGDCC3, IL17D, IL17F, INHBA, INHBC, INHBE, INTS14, INTS5, INTS7, IPMK, IRGQ, ISL1, JAKMIP2, JOSD1, KBTBD4, KCNA6, KCNE4, KCNK17, KDM3B, KDM4A, KLF13, KLHL4, KMO, KPNA5, KPTN, KRT26, KRT33B, KRTAP17-1, LAMP1, LCE2B, LGI1, LHCGR, LHX6, LMBRD2, LMO2, LNX1, LOXHD1, LRP1B, LRRC10, LRRC14, LRRC14B, LRRC45, LRRFIP2, LRRTM1, MAML2, MANBAL, MAP1LC3A, MAP3K13, MAP3K19, MAPK6, MBNL1, MBP, METRNL, METTL4, MINAR1, MINDY1, MLXIP, MMP27, MORF4L1, MOSPD2, MPZ, MRGBP, MRPL44, MRPS24, MRPS33, MSH3, MTERF2, MTMR9, MTRFR, MUC3A, MVP, MXD1, MYBPC2, MYOT, NACAD, NCAPD3, NDUFAF5, NEURL2, NIF3L1, NKX2-8, NOCT, NOS1AP, NOX4, NPM3, NPTX2, NSDHL, NSUN7, NT5DC1, OARD1, OGFOD2, OPN5, OR4C11, OR51E2, OR52K1, OR5M3, OR6S1, OSBPL8, OSTN, PAICS, PCSK5, PDE4D, PDZD7, PHF2, PID1, PIF1, PITPNM2, PKD2L2, PLA2G15, PLEKHN1, PLXDC2, PNMA1, PNPLA8, PNRC2, POMGNT2, POSTN, POU3F2, PPARA, PRDM2, PRDM5, PRDX4, PRELID1, PRKACB, PRKRA, PRM3, PRMT5, PRMT9, PROC, PRTG, PTGR2, PTPRF, PTPRZ1, R3HDM2, RABL2B, RALGDS, RALYL, RAP1B, RAPGEF2, RARS2, RBM25, RBM33, RBPMS, REEP3, RELL2, RETSAT, REV1, RGS12, RHO, RIOK1, RNF128, RNF182, RNF2, RO60, RPAIN, RPF2, RPL19, RPL5, RRAD, RUNX1, SAMD3, SAP18, SC5D, SDHC, SEMA3F, SERTAD4, SESN1, SGCG, SLC13A3, SLC22A23, SLC25A14, SLC25A35, SLC35B1, SLC38A11, SLC41A1, SLC4A7, SLC7A3, SLC9D1, SMARCB1, SMARCD3, SMS, SOCS2, SPATA2, SPEN, SRP14, SRPK3, SRSF10, ST3GAL3, STAP1, STK33, STX5, SULF2, SUMO3, SUN1, SUPT16H, SUSD1, SV2C, TANGO6, TAS2R1, TBXT, TENM1, TGFBR2, TIA1, TIAL1, TIGIT, TIMM29, TIMM8A, TMEM151A, TMEM168, TMEM174, TMEM196, TMEM94, TMTC3, TNIP3, TOPORS, TPD52, TPMT, TPRA1, TPSG1, TRAM1, TRAP1, TRHR, TRIM3, TRIM45, TRIP6, TSC22D2, TTC5, TTF1, TVP23C, TXNDC9, TYRO3, TYW5, UBC, USH1G, USP28, USP37, UTS2B, UVSSA, VAMP3, VAT1L, VAV2, VPS50, VSIR, VTCN1, VWDE, WDR4, XRCC6, YIF1A, ZC3H15, ZCCHC14, ZCCHC24, ZFC3H1, ZFPM1, ZFPM2, ZFYVE19, ZKSCAN2, ZMYND10, ZNF16, ZNF251, ZNF33A, ZNF410, ZNF701, ZNF704, ZNF711, ZNF740

Column: gb-2008-9-10-r145-S1.xls-Matrix_B-EnsEMBL_ID
Caption: additional data are available with the online version of this paper. Additional data file **1**  Additional data file 1Candidate genes from the EDF pipeline (matrices A and B)  Click here for file
Genes (185): ABHD13, ABHD8, ACSL4, AIF1L, AIPL1, AKIRIN2, ALPK3, AMMECR1L, ANKRD1, ANKRD2, APCDD1, ASIC1, ATF1, ATN1, ATP8A2, B3GLCT, BAG5, BCL2L13, BCL9, BHLHE22, BMP1, BPGM, CACNA2D3, CAMLG, CBFB, CCDC106, CCDC88A, CCNF, CD164L2, CD63, CENPX, CFAP100, CFAP299, CHD2, CIMAP1A, CIP2A, CLCN3, CLDN4, CLDN7, CLPX, CSDE1, CYTH3, DACT1, DCHS2, DDA1, DNAJC13, DRC4, DRGX, DSCAML1, EDIL3, EFCAB6, ELSPBP1, EMC8, ENG, ERBB3, ERO1B, EXTL2, F10, FAM81B, FBH1, FBN1, FEZF1, FGG, FHL1, FICD, GCM2, GCNA, GFPT1, GMPPB, GNG3, GNPTG, GPC3, GPC4, GPR37, GPR39, GRIK1, GSX2, GXYLT2, HDAC7, HEY2, HR, HTR2C, IDO1, IKZF4, IL10, KCNH7, KCNK5, LCP2, LONP2, LRRC14, LRRTM2, LRTM1, LTAP1, LZTS2, MAST1, MBD1, MBD3, METAP1, MIEF2, MMP19, MOBP, MT3, NKD2, NPM2, NPY, NRXN2, NSDHL, NUDC, NUDT16, NUP153, NUSAP1, ODC1, OGFR, OSGEP, OVOL1, PAH, PARVA, PCBP4, PGBD5, PIGO, PLD5, POU4F2, PPP1R15B, PPP1R42, PRDX5, PUSL1, PYCR1, RALGDS, RAP1GAP, RASGEF1C, RD3, RNF146, RNF38, RNF41, ROPN1B, RPAP1, RPS15A, RTN2, SACK1H, SAMD7, SCARF1, SCUBE2, SEC14L5, SEC31A, SEC31B, SERPINB3, SFRP2, SGSM2, SH3GLB2, SKOR1, SLC32A1, SLC35A2, SLC6A6, SMC1A, SPEN, TCAP, TENM4, THBS4, TIMP4, TMEM116, TMEM18, TMEM258, TMEM26, TMEM268, TNFSF14, TOR4A, TPMT, TPST2, TRPM4, TSEN15, TTC39A, UBAP2L, UBN1, UPB1, UPF3A, UPK3A, UROD, USP4, WDR20, ZC3H12A, ZFAND4, ZMAT4, ZMYND19, ZNF141, ZWILCH

Column: gb-2008-9-10-r145.nxml--Human_EnsEMBL_ID
Caption: Of the 133 PAX**2**  Candidate genes selected for experimental validationENSG00000176845ENSG00000135736ENSG00000138674ENSG00000181885ENSG00000184486ENSG00000126878ENSG00000068912ENSG00000189143ENSG00000102078ENSG00000185896ENSG00000180828ENSG00000013364ENSG00000022267ENSG00000127527
Genes (14): AIF1L, BHLHE22, CCDC102A, CLDN4, CLDN7, EPS15L1, ERLEC1, FHL1, LAMP1, METRNL, MVP, POU3F2, SEC31A, SLC25A14
